Paper: PMC3696646
Gene lists read by software from the paper's tables and supplementary files (Rummagene). Names were converted to human gene symbols, whatever the organism studied; row order is not kept.

Column: zbc18716.pdf-4-Unnamed_0; zbc18716.nxml--Gene_symbol
Caption: isolated from mouse and human feeders were also present in ECM derived from hESCs (**Table 1**)  Extracellular proteins detected in HUES1 ECM compared with feeder ECMsCell-derived ECM was isolated and analyzed by MS as described under “Experimental Procedures.” Proteins assigned to the Gene Ontology terms GO:0005576 (extracellular region), GO:0005615 (extracellular space), GO:0005886 (plasma membrane) or GO:0009986 (cell surface) are listed. Additional collagen chains not detected in HUES1 ECM (italic type) are listed for reference. Complete data sets are provided as supplemental Tables S1 and S2. ADAM-TS, a disintegrin and metalloproteinase (ADAM) metallopeptidase with thrombospondin type I motif; hnRNP, heterogeneous nuclear ribonucleoprotein; ND, not detectedCD1 P4ADAMTS4AGRNAPOECLUCOL12A1COL18A1COL1A1COL1A2COL2A1COL3A1COL4A1COL4A2COL5A1COL5A2COL6A1COL6A2COL6A3CYR61EGFL7EMID2EMILIN1EMILIN2FBLN2FBN1FBN2FGFBP3FN1HNRNPMHSP90B1HSPG2KRT1LAMA1LAMA5LAMB1LAMC1LEFTY2NID1NID2PKM2THBS1TNCVCAN
Genes (42): ADAMTS4 AGRN APOE CCN1 CLU COL12A1 COL18A1 COL1A1 COL1A2 COL26A1 COL2A1 COL3A1 COL4A1 COL4A2 COL5A1 COL5A2 COL6A1 COL6A2 COL6A3 EGFL7 EMILIN1 EMILIN2 FBLN2 FBN1 FBN2 FGFBP3 FN1 HNRNPM HSP90B1 HSPG2 KRT1 LAMA1 LAMA5 LAMB1 LAMC1 LEFTY2 NID1 NID2 PKM THBS1 TNC VCAN
